Paper: PMC7792806
Source: Rummagene, which extracts columns of genes from supplementary tables. Genes are given as human symbols even where the study used another organism, and not in the table's order.

Column: molecules-26-00011.nxml--Sirtuin
Caption: inhibition against SIRT1, SIRT2, SIRT3, and SIRT6 with IC50s in the low micromolar range (**Table 1**)  IC50 values of activity-based chemical probes (ABPs).11ASIRT1SIRT2SIRT3SIRT5SIRT6
Genes (5): SIRT1, SIRT2, SIRT3, SIRT5, SIRT6
